Paper: PMC5365211
Source: Rummagene, which extracts columns of genes from supplementary tables. Genes are given as human symbols even where the study used another organism, and not in the table's order.

Column: mmc2.xlsx-Table_2-Up-regulated_OB_induced_genes_2FC_p_0_01
Caption: Supplementary Table 2 GO annotation from DAVID for genes regulated over 2 FC (p ≤ 0.01).Supplementary Table 3 list of GO ossification genes present in hESC-stromal-OB and/or hMSC-TERT-OB
Genes (294): ABCA9, ABTB1, ACTG2, ACYP2, ADAMTS5, ADHFE1, ADM, AGAP6, AGO2, AGTRAP, AKIRIN1, AKR1D1, ALDH16A1, ALPP, APOOL, ARHGEF28, ARL16, ARMC8, ARSJ, ARSK, ATP1B1, B3GNT2, BACE2, BBX, BCL2L1, BIRC3, BLZF1, C1QTNF5, CABIN1, CACNA1B, CAMK2N1, CCBE1, CCDC107, CCN1, CD59, CD82, CDC14B, CDH13, CEBPB, CFAP74, CFH, CFLAR, CHIC2, CHPF, CHRNA5, CHST7, CHSY3, CITED4, CLTCL1, CMKLR2, CNN1, CNNM3, COL8A1, CREB1, CRIM1, CRISPLD2, CRYAB, CUEDC1, CYTH3, DAPK1, DAPP1, DCBLD1, DDAH1, DDX51, DENND2A, DHRS7B, DMC1, DNAJB4, DRAM1, DSTN, DTWD2, DUSP19, EDN1, EID2B, ELN, EPSTI1, ERAP2, ERRFI1, FADS2, FAM177A1, FAM43A, FBLN5, FBN2, FKBP14, FKTN, FMC1, FMO3, FMO4, FPR1, FST, FSTL3, FUT4, GABARAPL1, GADD45A, GADD45B, GJC1, GNL3L, GNRH1, GPR176, GRAMD2B, GRIPAP1, H2AJ, HACD2, HACD4, HAPLN3, HAUS2, HLA-E, HMGCS1, HNMT, HNRNPU, HSPB2, HSPB7, HTRA1, HYPK, IFI44L, IFNGR1, IGFBP3, IL10, IL18, IL32, INSIG2, INTU, ISG15, ITGA5, ITGB2, JAG1, JPH2, KCNT2, KCTD13, KCTD20, KCTD9, KLF6, LAYN, LDLR, LEPR, LEPROT, LHFPL6, LIMS2, LMOD3, LRRFIP1, LYN, MAGT1, MARCHF2, MARCHF3, MBD4, MCOLN1, METTL21A, MFSD11, MGLL, MINDY1, MSC, MSH3, MSLN, MSMO1, MT1M, MX1, MX2, MYL9, N4BP2, NECTIN3, NEDD9, NEXN, NFKBIZ, NLRP8, NOTCH3, NSDHL, NTN4, NUAK1, NUBPL, OAS2, OLR1, ORC6, OSBPL5, OSTM1, OXTR, P2RY11, PALLD, PAPPA, PDCD7, PGGHG, PHACTR2, PIGV, PKD2, PLAAT3, PLEKHA1, PLXNB1, PNPLA2, PNPT1, PODN, POFUT1, PON2, PORCN, PRDM1, PRKD1, PTK2, PTPRG, PTS, RAB11FIP1, RAB31, RAB3IP, RABGAP1, RAF1, RAVER2, RAX2, RCL1, REEP3, RHOB, RIGI, RILPL2, RNF115, ROCK2, S100A3, SAA1, SBF2, SC5D, SCRN1, SEMA3E, SERPING1, SHCBP1, SHROOM3, SHROOM4, SIRPA, SLC16A12, SLC20A2, SLC22A4, SLC2A6, SLC31A2, SLC35E1, SLC38A6, SLC39A14, SLC39A8, SLC7A6, SLC9A8, SLMAP, SNAPC1, SOCS1, SORT1, SP110, SPATA18, SPTLC1, ST3GAL1, ST7, STAT4, STC1, STC2, SUSD2, SVEP1, SWAP70, TCAF1, TCEAL3, TDP1, TDRD1, TFPI, TGFB2, TGFB3, TGIF1, THBS1, TMEM17, TMEM205, TNFAIP3, TNIP1, TNS3, TOB1, TP53I11, TRIM13, TSC22D3, USP49, UST, VCX2, WASF3, WBP2, WSB1, WWC1, WWC3, XPNPEP3, XRCC2, XTBD1, YIF1B, YPEL2, ZBTB43, ZC3H12A, ZMAT3, ZNF219, ZNF223, ZNF394, ZNF430, ZNF462, ZNF514, ZNF549, ZNF562, ZNF577, ZNF652, ZNF69, ZNF786

Column: mmc2.xlsx-Table_2-Unnamed_71
Caption: Supplementary Table 2 GO annotation from DAVID for genes regulated over 2 FC (p ≤ 0.01).Supplementary Table 3 list of GO ossification genes present in hESC-stromal-OB and/or hMSC-TERT-OB
Genes (219): A4GALT, ABCC9, ABHD5, ADA, ADAMTSL4, ADD3, AK1, AK3, AKR1C2, AKR1C3, ANG, ANGPT1, ANGPTL2, APOE, ARL6IP5, ASAP3, AVPI1, BAALC, BTBD3, BTG1, C1QTNF6, C1R, C1RL, C1S, C5, CALHM2, CAPG, CAPS, CAVIN2, CCDC25, CCL7, CCL8, CCND2, CCND3, CDKN1C, CDKN2C, CFB, CHCHD7, CLDN23, CLYBL, CMTM8, CNKSR3, CNTN3, COMP, CPZ, CRLF1, CRYL1, CST3, CTHRC1, CTSB, CTSL, CYBRD1, CYGB, CYP1B1, CYP27A1, DCN, DDIT4, DNAJC12, DPYD, ECPAS, EFEMP1, EGR1, EMILIN2, ENPP2, FAM20A, FAM89A, FKBP5, FMOD, GAS1, GBP2, GEM, GHR, GLRX, GNPDA1, GPC4, GPHRA, GPNMB, GPR137B, GPX3, GRK4, H2BC21, H4C8, HERC6, HGF, HSD17B14, HSPA2, HSPBAP1, ICA1, IFI35, IFIT3, IFITM2, IFITM3, IGFBP2, IL17D, KIAA0513, KLF11, LACTB2, LGALS3, LHFPL2, LPCAT3, LRRC23, LRRC4C, MAFB, MAP3K8, MBP, MFAP5, MFGE8, MGP, MMD, MME, MMP23B, MMP28, MPG, MT1A, MT1E, MT1F, MTSS1, MXD4, MXRA8, NEK6, NOD1, NPC2, NR1H3, NSMF, OLFML2B, P2RX7, PC, PCDH18, PDE7B, PDGFD, PDGFRA, PDGFRL, PDXK, PHYH, PI3, PISD, PKIG, PLAAT4, PLEKHF1, PLIN2, PLPP3, PLXDC2, PNMA2, PPFIBP2, PRKAG2, PRKCH, PRR16, PRUNE2, PTGER2, PTGFR, PTGIS, PTGS1, PTPRE, PTX3, PXMP4, PYCARD, QPRT, RAB29, RAB38, RAB3IL1, RAMP1, RBPJ, RCAN2, REC8, REPS2, RFTN2, RNASE4, RNF144A, ROR2, RPL13A, RPL14, RPL28, RSPO3, RUNX1, RXFP2, S100A13, S100A4, SELENBP1, SEPTIN4, SERPINA3, SERPINB1, SERPINF1, SESN1, SETBP1, SLC43A3, SLC44A1, SMARCD2, SMIM3, SPON2, SQOR, SRPX, SRPX2, SSBP2, SSH2, ST6GAL1, STAT5A, STMN2, TBC1D16, TENT5B, TGFBR2, TGFBR3, TIMP4, TLR4, TMEM100, TMEM64, TMTC1, TRIM38, TTC39C, TTPAL, UBE2L6, WDR19, WIPF1, WIPI1, YPEL3, ZBTB47, ZCCHC24, ZHX3, ZNF226, ZNF395

Column: mmc2.xlsx-Table_2-Unnamed_74
Caption: Supplementary Table 2 GO annotation from DAVID for genes regulated over 2 FC (p ≤ 0.01).Supplementary Table 3 list of GO ossification genes present in hESC-stromal-OB and/or hMSC-TERT-OB
Genes (87): ACOT1, ACSL1, ADARB1, AKAP13, ALPL, ANGPTL4, ANKRD28, AOX1, ARNT2, C3, CALCOCO2, CEBPD, CEMIP, CERS6, CLEC3B, CXCL6, CXCL8, CYB5A, DAAM2, DCUN1D3, DUSP1, DUSP23, EBF1, ECM2, EXOG, FBLN1, FBXO32, FOXO1, FZD4, GCHFR, GK5, H1-2, H2AC18, H2AC20, H2AC6, H2BC12, HIPK2, IFI6, IFIT1, IFITM1, IMPA2, IRS2, ISG20, ITGA10, JADE2, KCNJ8, KLF9, LAMA2, LBH, LMCD1, MT1G, MT1X, MUC1, NFIL3, NID1, NNMT, OPN3, PDCD4, PIK3IP1, PLAC9, PLPP1, PMP22, PROS1, PTGES, PTN, RGMA, RGS2, RHOQ, RYBP, SAT1, SGK1, SLC26A6, SLC2A5, SLC46A3, SOD2, SRGN, STAT2, STOM, SUSD6, TACC1, TCEAL1, TCEAL4, TMEM119, TNPO1, TXNIP, VGLL3, ZFP36

Column: mmc2.xlsx-Table_2-Down-regulated_OB_induced_genes_2FC_p_0_01
Caption: Supplementary Table 2 GO annotation from DAVID for genes regulated over 2 FC (p ≤ 0.01).Supplementary Table 3 list of GO ossification genes present in hESC-stromal-OB and/or hMSC-TERT-OB
Genes (173): ABHD10, ABL1, ACKR3, ACTC1, ADAM12, ADCY4, ALDH1A3, ALDOC, ANGPTL2, ANKRD29, APOBEC3B, ARAP3, ARHGAP22, BAIAP2, BCAT1, BCL3, BHLHE40, BNC2, BRCA1, CADM1, CAPN5, CBS, CCDC112, CCNB1, CCNF, CD44, CDC25B, CDC42EP1, CDCA2, CDK5RAP2, CENPF, CKAP2, COL6A1, COL6A2, COL6A3, CTH, CTNNAL1, CUL4B, CXCL12, DCPS, DDIT4, DHRS3, DLX1, DOCK2, E2F7, EBF3, ECM1, EGR1, EML4, ENG, ENO2, EPHB4, EPHX1, ERCC6L, EVL, FAH, FAM107B, FBLN7, FGF5, FMN2, FOXF2, FOXQ1, GALNT5, GJA1, GJC2, GLIPR2, GLT8D2, GPER1, GPI, GPT2, HAS2, HMGA1, HMOX1, HOXD12, HS3ST3A1, ID1, IGFBP6, IMPDH2, IRS1, JUN, KAZALD1, KIAA0586, KIF14, KIF20B, KIF23, KIF4A, KLF4, KRT14, KRT34, KRT80, KRTAP1-3, LAMA5, LAMB1, LDB2, LOXL1, LPXN, LRRC15, LRRC32, LYPD1, MAP1A, MARCKSL1, MMP2, MNS1, MOCOS, NAV1, NDC80, NEK2, NEK7, NGF, NRIP1, NRP1, NUDT1, P2RY6, PAFAH1B3, PAX6, PBK, PCK2, PCNX2, PCOLCE, PCOLCE2, PDE1C, PDZRN3, PENK, PFKP, PHLDB2, PITX2, PKIA, PLAAT4, PLAU, PLEKHA4, PLK4, PLPP4, POLA1, POLE, POLQ, PRKCA, PSD3, PSG4, PTPN13, PYGL, RAC2, RARRES1, RASSF2, RDH5, RFC3, SACK1D, SH2D4A, SLC16A2, SLC16A9, SLC2A4RG, SLC7A5, SMAD6, SOX18, SPOCK1, SRPX, ST3GAL5, SVIL, SYNJ2, TCF3, TENT5A, TGFBI, THBS2, TKT, TM4SF1, TRIM2, TSHZ1, TSKU, TUBB2B, TUBB3, VCAM1, VCAN, ZNF480, ZNF74

Column: mmc2.xlsx-Table_2-Unnamed_81
Caption: Supplementary Table 2 GO annotation from DAVID for genes regulated over 2 FC (p ≤ 0.01).Supplementary Table 3 list of GO ossification genes present in hESC-stromal-OB and/or hMSC-TERT-OB
Genes (252): ABI3BP, ACTA2, ACTG2, ACTN1, ACTN4, ADGRA2, ALCAM, ANLN, ANOS1, APLP1, ATAD2, ATOH8, ATP13A2, ATP2A2, ATP6V0E2, AXL, B3GNT6, BAIAP2L1, BDKRB1, BDNF, BOK, BRSK1, CAMK1, CAP2, CASK, CBS, CD24, CD58, CD70, CDC45, CDCA5, CDCP1, CDH13, CDH2, CDH4, CEBPG, CENPK, CENPM, CENPV, CEP135, CHSY3, CLDN1, CLSTN2, CNOT3, COL4A2, COL8A2, CRABP2, CRIM1, CSPG4, CSRP1, CTPS1, CYFIP2, DACT1, DCBLD1, DCBLD2, DCHS1, DCLK2, DDX10, DDX21, DENND2A, DIAPH3, DKK3, DPYSL4, EIF5B, ELN, EMC1, EMILIN1, ENC1, EPHA2, EPHB2, EZH2, FAM171A1, FANCD2, FAR2, FBN1, FEN1, FGF1, FHL1, FILIP1L, FLNA, FLNB, FLRT2, FOSL1, FOXC2, FRMD4A, FRMD6, FST, FZD8, GDF5, GFRA1, GINS2, GLI2, GLIPR1, GNAQ, GOLIM4, GPC1, GREM1, GTSE1, HBEGF, HYI, HYOU1, IER3, IL6, INPP5A, IRS1, ITGA1, ITGA11, ITGA3, ITGA4, ITGAV, ITPRID2, JAG1, JMJD1C, JUP, KCNG1, KDM5C, KIF2C, KIF5B, KRT18, KRT8, LCP1, LFNG, LIG1, LIPG, LONP1, LOX, LOXL3, LRIG1, MAMDC2, MAP1LC3C, MCM10, MCM2, MCM4, MCM5, ME1, MELK, MEX3B, MGLL, MLLT11, MMP9, MOGS, MPRIP, MSX1, MTHFD1L, MYH10, MYH9, MYL9, MYLK, MYO5A, NCAM1, NCAPG2, NECTIN2, NEMF, NES, NHSL3, NIBAN1, NLGN4Y, NOMO1, NOMO3, NOTCH3, NR2F2, NTN4, NUAK1, NUSAP1, ODAD2, OGFRL1, OIP5, PAQR4, PARP2, PCDH10, PDIA4, PDLIM1, PIGO, PKNOX2, PLK4, PLOD2, POC1A, POLRMT, PRC1, PRSS12, PRSS35, PTGFRN, PTGS2, RAD51AP1, RBP1, RFLNB, RGMB, RGS4, RHPN2, RNASEH2A, RRM2, RRS1, RTL6, SACK1D, SCUBE3, SEMA3F, SEMA7A, SH3BP1, SHB, SHISA2, SHTN1, SLC20A2, SLC29A1, SLC2A1, SLC38A1, SLC47A1, SLC4A2, SLC7A5, SLIT2, SLIT3, SMC2, SMS, SMTN, SOCS1, SOX11, SOX9, SPIN4, SPOCD1, SSPN, STARD10, STC1, STC2, SUN2, TACC3, TANC1, TEK, TFPI2, TFRC, TGM2, TK1, TLN1, TMEM132A, TMEM209, TMEM51, TNFRSF10D, TNFRSF25, TNFSF9, TNS1, TPM1, TPX2, TRIM28, TRIP13, TROAP, TTYH3, UGGT2, VANGL2, VEGFC, WNK4, XPOT, ZBTB21, ZFC3H1, ZNF423

Column: mmc2.xlsx-Table_2-Unnamed_84
Caption: Supplementary Table 2 GO annotation from DAVID for genes regulated over 2 FC (p ≤ 0.01).Supplementary Table 3 list of GO ossification genes present in hESC-stromal-OB and/or hMSC-TERT-OB
Genes (76): ADGRG1, ADM2, ALPK2, ANKRD12, ANKRD37, APCDD1L, ASNS, ASPM, AURKA, AURKB, BIRC5, BUB1, CARD10, CCNA2, CCNB2, CDC20, CDC25C, CDCA3, CDCA8, CDKN3, CENPA, CENPN, CEP55, CKAP2L, CTXN1, DBNDD1, DLGAP5, DOCK10, EXT1, FLNC, FOXD1, FOXM1, GDF15, GOLGB1, HJURP, HMMR, IGFBP5, KIF11, KIF20A, KIFC1, KTN1, LMNB1, LOXL4, MN1, MOXD1, NCAPD2, NCAPG, NQO1, ODC1, P4HA2, PDGFC, PEAR1, PHGDH, PHIP, PHLDA1, PIMREG, PTK7, PTPRF, PTTG1, SERPINB7, SERTAD4, SLC1A5, SLC3A2, SLC7A1, SMC4, SPDL1, TMEM200A, TNC, TOP2A, TPR, TRIB3, TRIP11, TTK, WARS1, YARS1, ZNF721

Column: mmc2.xlsx-Table_3-Ossification_related_genes_expressed_in_TERT_AND_STROMAL_OB_cells
Caption: Supplementary Table 2 GO annotation from DAVID for genes regulated over 2 FC (p ≤ 0.01).Supplementary Table 3 list of GO ossification genes present in hESC-stromal-OB and/or hMSC-TERT-OB
Genes (158): ACVR1, ACVR2A, AKT1, ALOX15, ALPL, ASF1A, ATP6V1B1, AXIN2, BCL2, BCOR, BMP1, BMP2, BMP2K, BMP4, BMP6, BMPR2, BPNT2, CBS, CCN1, CCN2, CD276, CDH11, CDK6, CEBPB, CHRDL2, CHSY1, CLEC3B, CLIC1, COL13A1, COL1A1, COL2A1, CSF1, CTHRC1, CTNNBIP1, CTSK, CYP24A1, DDR2, DDX5, DLX5, ECM1, EGFR, EGR2, EPHA2, ERCC2, ESRRA, EXT1, FAM20C, FBN2, FBXL15, FGF18, FGF2, FGFR3, FIGNL1, FOXC1, FOXC2, FSTL3, FZD1, GJA1, GLI2, GLI3, GPM6B, GPNMB, GREM1, HAND2, HDAC4, HDAC5, HEY1, HGF, HIF1A, HSPG2, ID1, ID2, ID3, IFITM1, IGFBP5, IL18, IL6, IL6ST, ILK, JUNB, JUND, KAZALD1, KLF10, LEP, LTBP3, MEF2A, MEF2D, MEN1, MGP, MINPP1, MMP13, MMP14, MMP2, MN1, NAB1, NAB2, NOTCH1, NPR2, OSR1, OSR2, OSTF1, P2RX7, P3H1, PDLIM7, PEX7, PLXNB1, PRKACA, PRKD1, PTGER4, PTGS2, PTHLH, PTK2, PTK2B, PTN, RBPJ, RHOA, RPL38, RSPO2, RUNX2, SATB2, SBDS, SEMA4D, SFRP1, SFRP2, SKI, SLC26A2, SMAD3, SMO, SMOC1, SMURF1, SNAI2, SORT1, SOX11, SOX9, SP1, SP3, SPARC, SPP1, SRGN, STC1, TCF7L2, TFAP2A, TGFB2, TGFB3, THBS3, THRA, TMEM119, TOB1, TOB2, TP53INP2, TRAF6, TUFT1, TWIST1, TWSG1, WNT5A, ZBTB16, ZBTB40, ZHX3

Column: mmc2.xlsx-Table_3-Unnamed_8
Caption: Supplementary Table 2 GO annotation from DAVID for genes regulated over 2 FC (p ≤ 0.01).Supplementary Table 3 list of GO ossification genes present in hESC-stromal-OB and/or hMSC-TERT-OB
Genes (11): ALPL, CBS, CLEC3B, EXT1, IFITM1, IGFBP5, MN1, PTN, SRGN, STC1, TMEM119

Column: mmc2.xlsx-Table_4-Ossification_related_genes_with_2FC_or_-2FC_in_hMSC-TERT-OB_hMSC-TERT
Caption: Supplementary Table 2 GO annotation from DAVID for genes regulated over 2 FC (p ≤ 0.01).Supplementary Table 3 list of GO ossification genes present in hESC-stromal-OB and/or hMSC-TERT-OB
Genes (43): ALPL, CBS, CCN1, CEBPB, CLEC3B, CTHRC1, ECM1, EPHA2, EXT1, FBN2, FOXC2, FSTL3, GJA1, GLI2, GPNMB, GREM1, HGF, ID1, IFITM1, IGFBP5, IL18, IL6, KAZALD1, MGP, MMP2, MN1, P2RX7, PLXNB1, PRKD1, PTGS2, PTK2, PTN, RBPJ, SORT1, SOX11, SOX9, SRGN, STC1, TGFB2, TGFB3, TMEM119, TOB1, ZHX3

Column: mmc1.docx-0-Primer_ID
Caption: values of the target and the geometric mean of the reference genes. Primer sequences (**Supplementary Table 1**)  Supplementary Table 1Primer sequences used for validation of microarray data
Genes (30): ALPL, BGLAP, CBS, CEBPB, CLEC3B, COL1A1, COMP, DCN, ECM1, EXT1, GJA1, GLI2, ID1, IFITM1, IGFBP5, IL6, MGP, MMP2, MN1, P2RX7, PRKD1, PTGS2, PTN, RUNX2, SOX9, SPARC, SPP1, SRGN, TGFB2, TGFB3
